Paper: PMC8367040 (part 1 of 2)
Source: Rummagene, which extracts columns of genes from supplementary tables. Genes are given as human symbols even where the study used another organism, and not in the table's order.

Column: cm9-134-1845-s003.xls-Genes_of_Go-gene_symbol
Caption: Supplemental Digital Content
Genes (272): PLCH1, ZNF655, MAFB, IFIH1, SOX6, IFI44L, RPS27A, BTD, ANLN, LRRC17, DDX17, TIFA, ALKBH8, GPX8, PTPRK, GOLIM4, RRAD, KLF12, ANXA4, COL1A2, ZNF248, EDNRA, SLC16A9, HSPB3, HERC3, SPAG6, CADPS2, ZMYM4, TNNT2, CLK1, P2RY12, STX17, PPIC, FAM3B, ELAVL4, CHD1, EPHA5, MAP3K4, CD44, BCO2, TSPAN31, THRB, PRICKLE2, MASP1, SEC63, ELOVL6, TNFRSF11B, CNMD, SPOP, FGF1, LCP2, ATL2, SLC44A1, EP300, CCL2, TREM2, TRIB1, RBM5, ECM2, FBLN1, RIMS3, FRAS1, MNS1, ACOX1, PCDH18, SATB1, ZFC3H1, HLF, PIGB, CRNKL1, COL8A2, SLC33A1, ARRDC4, NIN, ANXA7, FOXO3, CLCN3, OSBP2, SLC17A6, DSPP, CACNA1D, EGR2, GRIA3, GEM, SLC25A36, CREBZF, SLC40A1, ITGB1, MPZL1, SRI, MEF2C, MEGF10, DAB2, PARM1, ELMOD2, PRCP, CFH, VIP, SLC43A3, COL12A1, CYP1B1, MYO1E, PDGFRL, ARHGAP5, KLK8, PLA2G4C, KMT2E, SRSF1, RNF19A, PAPSS2, TOM1L1, PTGR1, EPCIP, EPHA3, MTREX, SCN1B, HERC6, NUP133, MARK1, COL6A1, ZNF540, SART3, IKZF1, PLIN1, SFRP1, SLC38A10, UGT8, GPX7, FBXL7, TTR, HVCN1, PGGT1B, CC2D2A, CD48, PREPL, GALNT7, HECTD2, FPGT, SSX2IP, NAPEPLD, ADI1, NXPH2, PDS5A, SPON2, CACNA1G, DOK5, SHROOM3, DNAH12, ARID2, HRH1, LCA5, TYMS, MFN1, KIF4A, SFPQ, DNAH9, TNRC6A, CRH, RYK, CP, ZNF267, PDHA1, NR4A2, OPN3, JAK2, POLK, VPS54, FBXW7, CHIT1, PROM1, HEXIM2, LRPPRC, SGPL1, KCNB1, CUX1, MAP3K13, ETS2, CDKN1A, CTSK, SRPX, CAMK2G, RUNX2, CTSH, OCA2, ATXN1, CRHBP, CRB1, BCAR3, RHOBTB1, PIK3R1, ITPR1, GNA14, KCNJ6, STK4, HHATL, ASCL1, COLEC12, ZC3HC1, GNG12, MED23, SMO, OLFML3, PCBP2, CCKBR, MAP3K12, ATRX, PMAIP1, CCNT2, ZMYM6, MAML2, TENT2, NIPBL, JDP2, SI, KDELR3, CLK4, DRP2, SPTLC3, KDELR2, HTR2A, GAD2, DDHD1, TIA1, CHORDC1, MYL6, RTTN, PXDN, LRRFIP1, CFI, HNRNPD, HLA-DMB, AGO1, MET, CMAS, RASL12, MOXD1, ZNF441, PLXNA2, PIN4, CHIC2, OSBPL6, SMAD7, PAPOLG, HSP90AA1, RIDA, TNFRSF12A, GDPD2, SDHD, CRY1, DCAF7, RGS6, B3GNT5, PKNOX2, SCN1A, EED, TWIST1, SHROOM2, RGS4, GGCX, DNAH7, DNALI1, STRC, CPXM2, COQ9, CD52, AADAT, HIPK2, BACH2, TARBP1, ITGA9, ZNF780A, COL3A1

Column: cm9-134-1845-s005.xls-Relationship_between_Genes-source
Caption: Supplemental Digital Content
Genes (91): PTPRK, STK4, KIF4A, GLCCI1, CHORDC1, CDKN1A, SHROOM3, DCAF7, CFH, NIPBL, SRPX, MYL6, ZC3HC1, ARHGAP5, COL6A1, SFPQ, SLC40A1, TOM1L1, CAMK2G, SHROOM2, SRSF1, SNTB2, MED23, RRAD, PDHA1, GNG12, MTREX, SATB1, RBM5, EDNRA, PREPL, COL3A1, BTD, COL1A2, NR4A2, RUNX2, TWIST1, FOXO3, HEBP2, OSBPL6, PTPN4, DDX17, TTR, MAP3K4, BACH2, CADPS2, RAI14, JDP2, DAB2, MET, FGF1, HNRNPD, AGO1, ANXA4, ATRX, LCP2, HSP90AA1, FBXW7, ASCL1, SMAD7, JAK2, CP, SMYD2, FBLN1, SCN1A, TIA1, ACOX1, ANXA7, TNRC6A, ZMYM6, ETS2, HTR2A, LRPPRC, ITGB1, NUP133, ANLN, SHANK2, EPHA3, CCKBR, HRH1, ZMYM4, CRNKL1, HIPK2, SART3, PCBP2, SRI, MARK1, CLK1, CFI, EP300, CRB1

Column: cm9-134-1845-s005.xls-Relationship_between_Genes-target
Caption: Supplemental Digital Content
Genes (60): MAP3K4, ITGA9, EP300, SFPQ, ZMYM4, SHC4, SHROOM3, KIF4A, TTR, MTREX, ITGB1, TIA1, CUX1, AGO1, CAMK2G, NIPBL, ANLN, CLK1, CP, PIK3R1, GLCCI1, SART3, MYL6, ANXA7, HNRNPD, ZC3HC1, CNMD, SRPX, PCBP2, CD44, JAK2, ASCL1, ANXA4, ACOX1, CFH, GNA14, PDHA1, DDX17, MEF2C, MET, PLIN1, LRPPRC, ETS2, COL1A2, RUNX2, SRSF1, FBXW7, FOXO3, MEGF10, NUP133, MED23, PREPL, ATRX, MARK1, HSP90AA1, STK4, DCAF7, GNG12, CCL2, COL3A1

Column: cm9-134-1845-s005.xls-Gene_properties-Gene_symbol
Caption: Supplemental Digital Content
Genes (102): SRI, RAI14, MAP3K4, CP, RBM5, EPHA3, GNG12, ASCL1, TOM1L1, CCL2, EDNRA, PDHA1, SHROOM3, CADPS2, FBXW7, ETS2, GNA14, PTPRK, SMAD7, MEGF10, TNRC6A, CLK1, ZC3HC1, SART3, PTPN4, NUP133, MARK1, BTD, HNRNPD, COL6A1, CNMD, SHANK2, MEF2C, OSBPL6, PCBP2, FGF1, LRPPRC, PREPL, LCP2, HTR2A, ITGB1, CCKBR, HSP90AA1, AGO1, ZMYM4, MET, MED23, ITGA9, SFPQ, CRB1, SATB1, ACOX1, ANXA4, CHORDC1, CAMK2G, DDX17, ARHGAP5, SCN1A, ATRX, RUNX2, CRNKL1, COL3A1, KIF4A, TWIST1, ANXA7, CFH, ANLN, PLIN1, BACH2, STK4, HIPK2, SNTB2, SLC40A1, SRSF1, ZMYM6, NIPBL, MYL6, DAB2, JDP2, SRPX, RRAD, EP300, SHC4, COL1A2, CD44, HEBP2, GLCCI1, NR4A2, SMYD2, FBLN1, PIK3R1, TIA1, SHROOM2, CUX1, CFI, TTR, MTREX, FOXO3, CDKN1A, JAK2, HRH1, DCAF7

Column: cm9-134-1845-s001.xls-1_Control_VS_KA-Gene_Symbol
Caption: Supplemental Digital Content
Genes (857): VAV3, GABARAPL1, SLC25A17, DDHD1, EGFL7, LLPH, MRC1, HPGD, KCNG3, MS4A7, PRDX3, STX17, IRX3, ALOX5AP, PLEKHA6, BLOC1S1, KLK8, C1QTNF1, SRI, ENTPD3, ZNF365, GHITM, PLEKHF1, CLCC1, DCAF12L2, TREM2, CYBB, CACYBP, VGLL3, CRYM, MT1X, PTGR1, DDX54, RAB6A, ELOVL6, PROK2, RASL12, NGFR, PDE10A, FBXL7, BDNF, PRICKLE2, ASXL3, NRG1, NMD3, GLUL, SHANK2, GPATCH2, BTNL8, CNPY4, SEMA6A, MAP3K20, GNG12, TREML1, SLC44A1, IKZF1, GPC5, ANXA4, SPECC1, SLITRK4, ASMT, MOSPD2, IFIH1, HMGCLL1, FSTL5, ATRN, CCDC24, SLC1A6, GRIA1, LRRFIP1, NSG1, PIGB, FRAS1, ARPP19, EED, ZXDA, RNF175, ADGRB3, FEM1B, ACTN2, MT-ND6, CLK1, ZMYND8, TERB1, SORCS3, LMOD1, DSPP, ELMOD2, TMEM26, MOXD1, ARPP21, ACCS, RAB2A, FRMD5, RAI14, RTTN, MNS1, CDK6, DACT2, CEPT1, LRRTM4, TAC1, SYNPR, CREBZF, SMIM43, LPCAT1, CHORDC1, RIMS3, LCP2, BACH2, PKNOX2, VIM, DIRAS3, FOS, ZNF783, SLC5A7, KIF1B, SLC17A8, CHCHD7, PHC3, SLC38A10, CCNG2, KDELR3, COL3A1, CALCR, KCNN3, ATP8A2, NKX2-2, MFAP3L, KLRC1, CD52, FAM13C, RBM4B, FNDC1, KIF4A, GDAP2, ETNPPL, ZSCAN23, NDUFS1, MEIG1, MTFMT, C9orf152, CALB1, ASCL1, CRYZ, PYGL, SLC22A23, SSX2IP, LGALSL, VWA5A, DNAH7, CPLANE2, DTNA, ZNF264, PPP1R1B, DNA2, CYB561D1, HPCAL4, DNAJC1, SLC2A1, PPIC, TKFC, KLF12, CTSH, BIN2, CYP39A1, ANGPTL2, SLC40A1, CHML, CADPS2, ANXA1, PCBP2, DRD1, SBSPON, SIVA1, CCN4, ZFP30, KCNJ6, ZNF605, TRAK2, DLG1, DMAC1, ARRDC4, DBNDD1, EPC1, MET, EXD2, SNTB2, TCF4, TMEM100, CHI3L2, KCNJ16, C6orf120, CXCL8, AVIL, ICMT, CD69, RORA, ELAVL4, RPN2, PMM2, KIAA0930, EXOSC7, LRRC17, PRLR, NUAK1, CACNA1D, NIP7, MCCC2, HIGD1A, SV2C, PDCD2, SRPX, HS3ST2, HAPLN3, LAMP5, SSR1, RIMS1, SPTLC3, SOD2, PDGFRL, MYO1E, BLOC1S6, FMOD, B3GNT5, GNRH1, ADAM22, ACOX1, GLDN, FKBP5, GOLIM4, SLC7A14, HAMP, SERTAD4, LIMD1, RWDD3, MGP, LY86, MCTP1, RUNX1T1, PLAC8, MLX, MYCL, PPP4R3B, ACLY, NTSR2, CTNND1, PDHA1, RNASEL, TTR, CCDC88C, VSIG1, ADM, GPSM2, CLIC4, RHOU, GEM, AGFG2, STK26, PLXNA2, SIDT2, UBL4B, ARID5B, CPNE8, SRSF11, THRB, OPN3, TNNI3K, TEX9, MICAL2, BBOX1, BHMT, SLC32A1, BTD, SS18, KCNE5, HUNK, ANLN, HRH1, SLC45A4, PDE6A, PHF20L1, NDST4, SYNPO2, ACTA2, CALY, ZNF283, ZC3HAV1L, ZNF518A, FPGT, LRRC55, EAF2, PAPSS2, C1QC, CDH6, STX8, PDIA3, SGCB, EDNRA, SELPLG, CDK17, EPHA3, SOX3, SLC6A11, TENT2, COL4A6, DDX17, PDK4, AK5, GASK1B, PSMG3, VEGFC, PNOC, BMAL2, UGT8, GAD2, ALOX5, TIFA, MRPS30, PLN, GSAP, STK32A, ZNF267, PPFIBP2, LINGO2, FAM219B, SPON2, ANXA7, PAQR9, SLC5A3, RASD2, TXNDC17, DNALI1, CCDC80, EGR2, MPST, RGS6, CHI3L1, GRIA3, COL12A1, MAP3K4, PPP3CB, CFAP52, TTC14, TUSC3, ENPP4, PTPN4, ANKRD13C, NR3C1, SDS, LAMA4, NIPBL, CA12, HS3ST1, DUSP6, NADK2, CACNA1A, CTNNAL1, LPAR6, TACR1, PROM1, CFAP90, RBM3, FBXO7, MED23, CDKN1A, ZC3HC1, RPL7L1, TRA2A, EFNA5, SI, FUBP1, MAP6, BCLAF1, CLEC14A, RASGRP2, ZBTB41, MRPL2, MAGOHB, ERBB3, HECTD2, ZNF655, LACTB2, CBLN1, PECAM1, HLA-DOA, CLEC18A, DAPL1, NR4A2, GRB10, KRIT1, SFRP4, SNCA, COL1A1, PCDHGA4, PTX3, KLK5, P2RY12, IKZF5, HERC3, TEKT1, PAQR8, RAB11FIP1, GABRA3, FAM169A, CBLN2, DGKB, RIT2, AKR1C1, ZNF567, LRRC57, LRRC75A, TYMS, SGPP2, BIRC3, USP34, TPMT, PPP1R1A, RPL41, UTP23, GRAMD4, COL8A1, TSR1, SDHD, CIB2, GCNT2, CEP68, SOCS2, RHOBTB1, HEXIM2, PRDM5, PLXDC2, TRERF1, C1QA, KDM5B, ARK2C, HELZ, RGS4, C18orf54, RXYLT1, ABCG2, WSB1, CD44, TFRC, BTN2A2, DYRK2, CAB39, USP22, BST2, NPY2R, TPBG, EEIG2, NMB, CPED1, TARBP1, ART3, SLC16A9, IL18, FANCM, NPY1R, LGALS1, ZNF248, CCL26, IRAK3, MEPE, NUDT4, SRSF4, ERI1, ALDH1L1, SGMS2, ACTG2, TNNT2, CEMIP, MYOC, MGA, CBR3, KCNE4, DMRTC1, MAPK1, CRHBP, MFN1, DYNC1I2, KLHL13, CACNA1G, EML5, FST, PRCP, KLHDC8A, THBS1, FBXL20, HTR2A, VIP, BMP2K, TTC23, APH1B, TNFRSF11B, AK4, CREBRF, TCERG1L, TSPAN18, ITGB1, SATB1, DACH1, RASL10A, MINAR1, DUSP10, CC2D2A, TNFAIP8, CARTPT, CLK4, AMER3, VMO1, BCO2, BSPRY, GNG7, CCL2, FKBP2, KIT, FCGR2B, NR4A1, DNAJC12, ALKBH8, ACOT4, ADORA2A, DRC3, SEMA7A, B3GLCT, ZNF547, CPOX, CREB1, AKT2, TYW2, KCNB1, FAR2, HLA-DMA, PDZRN3, DOK5, JRKL, PTGR3, LPAR3, ACHE, SPATA22, ZMYM4, COL9A2, RFTN1, PTPRG, SPAG6, STRBP, ZNG1A, RICTOR, DPYS, CYP1B1, RORB, NLK, APOO, NXPH2, SLC13A4, RNF19A, COCH, MAP3K12, MKX, GPX3, ZBTB21, NECTIN1, IFI16, PAPOLG, OLFM3, ZMYM3, ILK, GALNT15, SNCG, PSD2, ITPR2, GZF1, PTGIS, HRH3, METTL16, GBP1, CHIC2, PDE1C, ADGRG2, ZNF540, SCGN, ARHGAP6, FYRD1, NECTIN2, JADE1, GABRG2, COBLL1, POLR2L, KDM4C, SLC15A2, NAPEPLD, OLFM4, SYT11, NAGLU, ANKRD34C, RHOBTB3, TSLIG3B, GNG4, EEF2KMT, MMD, SRRM4, DCAF16, COL6A3, PRIMA1, FGF1, PANX1, EXT1, GSK3B, EMCN, CUX1, CRB1, LPL, CCDC90B, HEBP2, SLC44A3, MYO5C, GALNT7, KLHL24, TTYH2, AGPAT3, MACROH2A1, FOXJ1, RRAD, KDELR2, CSF2RA, RNF34, MAFB, CX3CR1, TWIST1, MYH11, GNA14, SLC36A1, OLFML3, FUT9, TLL2, AMIGO2, NUP133, SART3, ARHGAP36, FAM120AOS, RPUSD4, PTAR1, HNRNPR, DUSP4, HEATR5A, SH2D4B, TRPM6, TBC1D12, KCNJ12, PCDH18, C11orf71, PEX11A, TBR1, HSPB3, CCR1, SYNCRIP, AADAT, SPICE1, SLC43A3, STK4, BNC2, ATMIN, CCBE1, ATP2B2, GPR161, S1PR5, DHRS13, MASTL, DIPK1C, JAK2, SEL1L3, SPOP, HNRNPD, VPS54, POU3F2, GUCY2C, ZCCHC8, RGS5, PIK3R1, MXRA7, SOX6, EDIL3, COX7B, IFI44L, FIBIN, PREPL, TIA1, ELOC, ZNF780A, KANK4, RANBP2, SF3A1, TGFBI, PGM5, XAF1, OGN, NSMCE4A, LNPEP, TRMT9B, GPX8, CD37, SHC4, RUNX2, PRPH, ANO3, CACNA2D1, CABLES1, LRPPRC, CECR2, ZNF626, MPPED2, DCUN1D1, ZCCHC12, ZDHHC2, AIFM2, ZNF641, PRKCH, RBPMS, PPA2, PMAIP1, TRIP11, ITSN2, INHBA, SLC39A9, ARHGAP5, TOR1AIP2, STK38L, GADD45B, GIMAP4, NDUFAF5, FZD3, RSPO2, RASAL2, HAPLN2, DUSP5, HLA-DMB, CMAS, ROCK2, SOWAHC, IPCEF1, ITPR1, TMEM237, CTXN3, PDE7B, COL14A1, S100A4, RAB3C, SYNJ2BP, C3AR1, MT-ND2, NPAS4, TDRD9, VCPKMT, CTHRC1, TNC, NOP10, RTN3, SNAP23, GTF3C4, SLC6A17, CCDC14, DENND1B, SLC25A43, SMAD5, TLE1, CCNT2, ENG, RC3H2, RIF1, SMYD2, AGAP2, SMAD7, F2RL1, KMT5B, KLF16, NCBP3, SBK1, ANGPT1, GPRASP2, PALLD, SFRP1, ELL2, RGR, ELAVL1, ACKR1, TESPA1, LUM, GATA2, PDCD11, SNAPC5, CP, HIPK2, TESC, GLS, HIGD1B, AGO1, BRWD1, WWTR1, AIM2, SREBF1, SIK2, MEGF10, EML6, PLA1A, EFHD2, RBM5, HHATL, NEFM, SHROOM3, ENPP6, CXCL10, CYB5B, LRRC8B, SORBS2, AGR3, API5, GPAM, RAB4A, MPZL1, BICD1, MAML2, ME3, SLC9A7, VSTM4, CRH, ARID2, B4GALNT1, MEF2C, SIX3, CD48, CYB561, RAB3B, EIF3K, ITIH2, HERC6, TPM2, LRRK2, EPHA5, CNMD, ADRB2, SECISBP2, NEFL, GPNMB, LCN2, SAXO6, CLTB, LCA5, GART, SULF1, SLC17A6, RNF7, FOXP2, GFRA2, ITGA9, GDPD2

Column: cm9-134-1845-s001.xls-2_KA_Vs_KA_hip-DBS-Gene_Symbol
Caption: Supplemental Digital Content
Genes (596): DUSP6, FEZF2, SFRP1, AQP3, CSF3, GBP2, THBS1, MCOLN3, RERG, STK4, NPVF, CFB, FAM114A1, CTNND1, UQCRB, PCDH20, FEM1B, CRTC1, TEX26, TES, RAB2A, PMAIP1, VEZT, EXD2, NKX2-2, IL1B, ARID5B, PRPF38B, FCGR2B, FKBP5, SLC7A1, AKAP8, RPN2, MT-CO1, COL1A1, GREM2, GCNT2, TNNI3K, CALCR, CABLES1, CREBRF, CLEC4A, TNFSF10, SREK1, SERPINA3, ERMN, SUGT1, RIMBP2, SNTG2, TUNAR, HHEX, MX1, ST8SIA1, FAM13C, DUSP5, RARRES2, SENP5, NKTR, ASPH, ICAM1, PALLD, ANGPTL1, KLHL24, SYS1, PDZRN3, MAP3K2, DDIT3, ROR1, BDNF, CUL3, MAP3K20, SRD5A1, PTGFR, RIN2, SHISAL1, DNAJA1, CCDC51, DUSP2, AMMECR1, INHBA, WAC, CDC42SE1, KLHL3, DST, GNPTAB, COA8, LAMA4, SNRPA1, STK32A, SORCS3, AMACR, CCNB1IP1, ALAD, BMAL2, SMG7, TNFAIP6, PNOC, DTNA, MMP2, EZR, MAOB, TCN2, RC3H2, LRRC17, COL6A3, HS3ST2, CDR2, CHI3L2, PEX11A, DKK2, UBXN10, PSMB10, PLXDC2, GNG4, TDRP, PCGF2, EMP2, PARP2, RGS12, TLR5, PKIB, TTC14, CAB39L, WRAP73, HLA-DMA, HSBP1L1, LRIG3, PSMF1, WWTR1, GNS, CDK8, RIF1, RPRM, CSKMT, TRIM36, ZBTB2, TSC22D1, PRPF4, GLIPR1, VMO1, ANXA1, TTR, NAALAD2, HIGD1A, SSTR2, SPCS3, ZNF555, APLNR, ISM1, CCDC39, CHIT1, RAB11FIP1, SULF1, FAM169A, ZNF48, LUC7L3, ASAP3, CLIC1, FA2H, TOR1AIP2, ADCYAP1, OLFM3, C9orf152, CTHRC1, C6orf120, RAB3IP, CDH6, ARHGAP36, TGFBR3, LIF, PDE10A, LIX1, PLN, RNF34, ENPP2, OPN3, GABRQ, GPCPD1, RASL10A, MEF2C, TPK1, NID1, SMAD3, CAMK2N1, RDH10, ZFYVE16, LUM, CEP41, TFDP1, RPS27A, PYM1, MYOF, TDRD9, PRICKLE2, CAMK1G, PCLAF, KLF9, DTX4, USP49, CHSY3, ZNF670, SOSTDC1, DUSP10, SMC4, VIT, SLC36A1, ZBBX, IMPDH2, GART, SGCB, ATF3, APOC2, IFI6, CABP4, PLA2G4C, CHORDC1, PATJ, TENT5C, PCOLCE2, MBLAC2, CD74, DOK6, ELOVL6, KCNJ2, KIF23, ZNF267, QRSL1, IL6, FCGR1A, VSIG1, ANKRD13C, INO80D, RBM4, LUC7L2, PEBP4, CIB2, CXCL10, TCEA2, AJUBA, IPO5, PAPOLG, TMEM88, SERPINB1, OLFM4, ADAMDEC1, DISP1, DNAJC6, C3, PGRMC1, ADGRD1, GTF2H3, CST6, HNRNPDL, CD48, RGN, RBM47, SGK1, MRAP2, PRLR, DYRK2, PAQR8, STAC, ISYNA1, FRMD3, HTR2A, HTR2C, EIF3A, TLE3, CELF3, ARHGDIB, EDNRA, CMKLR2, FNDC9, LRATD2, PHKG1, PDK4, NFKBIA, SST, NUDT1, CKS2, SFRP4, CXCL11, PROM1, EFHC1, DDX60, TGFBI, KATNAL1, LRRC57, LGALSL, RXFP1, CCDC80, CYP1B1, PPP1R1A, BLNK, SLC10A4, ST6GALNAC2, EPG5, SERTAD4, MYO16, CNTLN, PRPH, AMELX, SLC16A12, KCNJ13, ITIH2, CFAP65, ENOX1, GAPVD1, IGFBP7, PEX1, WIPF3, HSPA14, CLIC6, SLC25A17, DUSP16, GIMAP4, SUPT3H, IFIT1, THAP2, NEUROD6, PDCD11, CA12, LRRC75A, PTCD3, SGPL1, TLL1, TRPC4, WSB1, UNK, COL1A2, PLPPR4, SCRN3, IGFBP2, RHOU, UBE2B, SNED1, SLC24A3, PDYN, NPY, CPXM2, EXOSC7, ADAM19, SRGAP1, USP1, ATMIN, VIM, IRF1, STEAP4, USP6NL, CX3CR1, THBD, LEPR, HLA-A, CDIP1, SELPLG, DIO2, NPFFR2, TUSC3, NMNAT3, CHI3L1, CXCL8, CLIC4, RORA, PGAP1, F5, EFCAB11, INIP, COL3A1, CLK4, DIPK1C, SBSPON, TWIST1, PPP1R9A, TIMM21, ZXDA, SLC22A23, MT-ND4L, GFRA1, QKI, PRDM2, RASAL2, SPAG1, CA2, KBTBD7, TAOK1, SLC39A12, APLP2, TMEM106B, TSPAN18, FIBIN, SF3A1, NUDT4, SYT17, CREBZF, SHC4, ERC1, ADAMTS8, ABCB10, DIRAS3, ZNF540, PPP1R15B, EIF3K, FST, DUSP4, VSTM2A, KCNE5, TADA2B, CNMD, RAB20, RAB3B, NMD3, OTX2, TLR4, FOLR1, COL8A2, ZFP36, ENTPD1, KMT2A, ABCG2, LPAR3, MSL3, ARHGAP15, NCKAP1L, CLYBL, CDH15, NR3C1, SV2C, DCLK3, SERPINA5, SYNJ2BP, CHST11, PRSS35, MACO1, MYLIP, UNC13C, RBPMS2, LGALS1, SCG2, MRPS11, AIFM2, TIMP3, KCNN2, LRP8, NDST1, CIRBP, PAWR, BAG1, CCDC77, MOSPD1, MCM7, CAVIN2, CD200, ATP9A, DSG2, EMP1, NFKBIZ, ZDHHC21, DIMT1, SLC12A2, PLAC8, ST6GALNAC3, TM9SF3, PHACTR2, SYNE1, GRM6, RASGRP1, MAP3K6, EMCN, SOX6, ERBB3, PRDX3, MAFF, PPP4R3B, GGA2, CD300LF, DUSP19, MXRA5, LZTS1, PDE6A, CREM, ZDHHC15, CENPK, CD14, IL15, PCDH18, CD59, PLS1, CARTPT, INVS, CORIN, CCN4, KIF27, SNAPC5, VNN2, ADGRG2, HLA-DOA, RBM4B, CLCA2, SNCG, PGPEP1, CLTRN, PTCHD1, KCNE4, FN1, UTP23, RIOK3, PRKCA, ZC3H12C, NEK6, CHMP2B, UGT8, TRIM37, CFAP251, GPATCH2, AIM2, SHROOM3, DEGS1, SLCO1C1, RBBP6, ZNF333, WWC3, CABP7, S100A6, GBP1, ARRDC4, SOS2, RBM44, SLC1A6, PGAP2, NPY1R, POLE2, NFATC2, CXCL6, FAM120AOS, TNFAIP3, NDUFAF5, PPP1R1B, BBOX1, CHST8, HLA-DMB, RGS16, PHF7, SGMS2, LINGO2, SSTR1, EPC1, SLC16A10, C7, TMEM100, FMOD, FCGR3B, SLC24A4, RNASE6, SNX32, PYGM, PECR, TFPI, AGPAT3, SLC17A8, ARHGAP18, SALL1, DPYSL3, LY86, LBH, PROS1, GPAM, BTC, MLANA, NUDT12, SLC13A4, JAG1, AKR1E2, KCNK10, RUNX1T1, OTOS, DNAJC1, DOK5, MAK, F2R, RXYLT1, TRA2A, GIGYF2, CP, COL4A2, PTX3, GZF1, PTGS2, IKZF5, KCNN3, SUPT16H, TNFAIP8, CENPF, S1PR5, STAT1, GADD45B, FRAS1

Column: cm9-134-1845-s001.xls-3_KA_hip-DBS_VS_Control-Gene_Symbol
Caption: Supplemental Digital Content
Genes (769): PLA1A, C1QA, TNNT2, MTFMT, DKK2, PLSCR4, PHF20L1, CTNNAL1, SAA1, SSX2IP, ATF3, ATP2B2, SAMSN1, SIVA1, LNP1, RICTOR, PECAM1, SATB1, CUX1, SLC43A3, MLLT6, B3GLCT, HHEX, UBXN10, FAM13A, EFHD2, DCLK3, TIFA, CFAP52, DACT2, SRSF11, PGRMC1, TGFBI, TMEFF2, HPGD, SMAD5, CXCL11, C3AR1, CD52, CABP7, ZNF575, NGFR, GPR161, UBLCP1, CCDC88C, PDYN, TAMM41, ZDHHC21, SEMA6A, CD86, TADA2B, CRTAC1, ARRDC3, UBE2F, IFI6, PTGR1, PHACTR2, FBXL18, SETBP1, CENPK, SOCS2, B3GAT2, FAR2, MYO16, AKAP14, DCAF12L2, CALCR, PCNX1, TRERF1, NETO1, PPP1R1B, DRD1, CPOX, THY1, MSMO1, NUAK1, SIX3, DRD2, FCGR3B, GTPBP8, TRPM3, TRIB1, TBC1D12, CFAP90, MT1X, NES, RNF40, CARTPT, DSP, SLC32A1, PRIMA1, ASPH, PPL, THAP10, OTX2, ZNF24, FKBP5, CPLANE2, S100A9, GEM, IRX3, MBLAC2, SLC66A3, CCSAP, SRPX, USP34, SREK1, FAS, SERPINB6, PIGM, MAFB, STAM2, CPED1, GNRH1, WEE1, NRG1, LCA5, COL1A1, CAMTA1, DNAJC12, ADAMTS17, SMIM43, MAK, KDM5B, DYRK2, PROS1, SNTG2, BSPRY, NR1D2, RAB11FIP4, CHD1, SAXO6, PPP3CB, MT-ND2, RORA, HLA-A, WWTR1, EPHA3, FAM133A, CCR1, FSTL5, ATP6V1D, SDS, TESPA1, GLS, F13A1, GABRQ, SNTB2, RNF19A, CLYBL, CDR2, HMGCS1, HDHD3, ALOX5, SYT17, TENT5C, IL15, HSP90AB1, PPM1L, RYK, HMGCLL1, SCG2, PTGS2, SLC4A10, ARL13B, NGB, GLDN, TMEM100, UQCR11, CYP39A1, MGA, GPCPD1, ZNF347, NIN, DUSP9, NPY, GPX3, PSMB10, NTNG2, MPZL1, OTULIN, CD14, GRIA3, UNC50, FCGR2B, MRAP2, PPP1R15B, AK1, ENPP4, MED23, TSC22D1, LEPR, PRSS35, IGFBP7, AMACR, CACNA1G, PTPRD, GNG7, TRIM24, EP300, RAPGEF4, MMD, CIMAP1B, SEZ6, NXPH2, SEZ6L, CRH, HPCA, ZNF217, CXCL10, LY6H, PKNOX2, ARPP19, NFKBIA, DPY19L1, TUNAR, HTR2C, NEUROD6, TERB1, GSAP, SCRN3, NSMCE4A, ZDHHC14, MLLT11, EYA4, TNFRSF12A, CACNA1D, B3GNT5, ADA2, VPS54, KDELR3, S100A10, HRH3, FOXJ1, RBBP9, STAC2, AKT2, SLA, FBXW7, SCN1A, CRYM, CLEC14A, PTPRK, EPHB2, COL8A1, RSPO2, FAM131B, AK4, SDHD, SNCA, TARBP1, KIF4A, NSDHL, TNFAIP2, IGFBP2, SH3BGRL2, SMO, MNS1, SLC9A7, ZIC2, ASXL3, LUC7L3, ZNF441, PCDH20, EGFL7, FAM219B, ANK1, SLC39A12, ENTPD3, CALU, MOXD1, SMAD3, SLC17A8, SENP5, RUNX2, MEIS1, CALY, SHISAL1, DST, ADM, S100P, SYNE2, SNRNP25, TEX26, HLF, CAMK1G, IPCEF1, CACNA1A, UFSP2, PDE7B, H6PD, EMB, CAB39L, CALB1, MCM3AP, RNF128, DDX60, CD200, ACTA2, KLHL12, POLK, SPAG1, TPM2, SOWAHC, SYNPR, CMAS, LAMP5, FKBP1B, CTSK, AKR1B1, CTXN3, SOSTDC1, METTL16, STK26, RGS1, TPBG, S100A8, SULF1, ZNF267, DISP1, HNRNPM, CTSB, STK38L, SH2D4B, SLC7A3, SLC6A11, ATRN, SI, FHDC1, LACTB2, SLC12A2, AKT1, RAB27B, ECPAS, SGMS2, ACTN2, TNFAIP3, B4GALNT1, ADAM22, EZR, FCGR1A, ACKR1, CA12, SS18, C1QC, FHIT, CLIC6, RIMS3, AASS, ANGPTL2, ZMYND8, KLK5, PLPPR4, AADAT, TRIM36, SGCD, ESRRG, DMRTC1, ZC3HC1, PYGL, TIA1, CPNE2, SPCS3, SLC7A1, TACR1, TES, JRKL, EIF5, PCOLCE2, MYO5C, SEMA7A, TIPRL, NCOA3, NEK6, AP1S2, NMNAT3, DAPL1, EFHC1, SLC35G2, TRPM7, ETNPPL, CP, NKX2-1, GRIA1, OCRL, AGO1, SOX3, ACVR1C, RASGRP1, ZFC3H1, ASL, LRRTM4, SRD5A1, MEF2C, LZTS1, GALNT15, TTR, DNPEP, PPIC, AGR3, ICAM1, SLC35A1, PDZRN3, RDH10, HAPLN2, CNTRL, TYW2, MYNN, DAB2, AMIGO2, KDM4C, RASAL1, GNG12, TNRC6A, SLC44A5, SEC63, KCNA2, CHCHD7, S100A4, EIF2S1, VIP, KCNG3, TREM2, HS3ST1, GPX8, ST6GALNAC5, OGN, RORB, TBR1, KANK4, MACROH2A1, EEF2KMT, ALOX5AP, EMP1, RAB3C, DMGDH, CCDC39, MKX, CEPT1, RASD2, GPX7, GGCX, ZNF518A, RNF175, FCF1, CAPRIN1, LMOD1, SOD2, EDIL3, CA2, EPHA6, TSPAN18, STX17, MCOLN3, SLC31A1, RABGAP1L, SACK1A, CYYR1, SPATA22, KCNAB1, TWIST1, CAV1, EEIG2, ZCCHC12, RAP1GAP, SHROOM3, SGMS1, IFIH1, WSB1, ASCL1, CREBZF, NINL, COBLL1, ZFX, EDNRB, LIN7A, NINJ2, CCL2, VWA5A, TLL2, MCTP1, SASS6, MTMR3, F2RL1, PARM1, ADORA2A, ZNF222, METTL21A, TOM1L1, NSG2, RFTN1, ENPP2, FBXO7, CEMIP, SCN1B, TAC1, FYRD1, IREB2, MEPE, IFI44L, TLR4, MEF2A, SLC10A4, NKTR, TMT1A, ANGPT1, PPP4R4, SORBS2, GASK1B, CBR4, C3, SLC13A4, CRY1, FANCC, RBBP4, CADPS2, CCL8, RRAD, TYMS, DRC3, SLC24A4, PTX3, CNMD, MOSPD1, SLC24A3, DACH1, GPSM2, INIP, WDR83, CLCA2, CAPN7, DNALI1, SLC27A2, PRKCH, CD93, TRMT9B, TOR1AIP2, WIF1, AKIP1, PTPN5, EPHX4, CAMK2G, SV2C, PIP5K1B, GFRA2, MAML2, STRBP, PLP1, PMAIP1, RGS14, KLRC1, PRLR, ANKH, SLC25A15, HFE, VGLL3, TSHZ3, RAB3IP, TSPAN16, SPAG6, ATRX, KCNS2, SIDT2, ABI3BP, SOX11, ANXA4, SLC38A11, IRAK2, DYNC1I2, ZBTB21, TFPI, KYNU, ZNF567, ITPR1, KIT, AMMECR1, N4BP2L1, CYP2B6, LUZP1, SSTR1, PCDHB14, EFNA5, NPFFR2, KIF23, KCNK10, CRHBP, EGR2, CAVIN2, PGAP1, RPL7L1, SLCO1C1, MAP3K2, LY75, MAN1A1, CLSPN, HS3ST2, LRRC4, PCDHGA4, GBP1, TEKT1, DOK6, WDR72, MRC1, NSG1, CYBB, PTCHD1, ARL4C, RYR3, NEDD9, TRPM1, RTN4, TUSC3, DNAJA4, NFATC2, PLK2, KRABD4, CTSH, AK5, VCPKMT, TGFBR3, BCL2L11, LRATD2, ARHGAP9, IFT122, ETS2, CHIC2, RANBP2, CPLANE1, SPTLC3, LRIG3, SFRP1, SNED1, PDE10A, MAP3K4, TMEM106B, PTGER3, ARHGAP32, ZNF780A, ZNF207, TTYH2, PTGFR, ZNF626, DYNLRB2, RGS4, TMEM196, TSHZ2, GLRA2, MEIG1, FOXO3, SPCS2, CYB5B, FDFT1, NOP10, TMEM18, SFXN4, AQP3, CMTM4, AOC3, CD83, CCDC90B, COL12A1, TSPYL1, LHFPL6, MRPS14, BLOC1S1, HEBP2, FSTL1, ALCAM, COL25A1, FUBP1, HTR2A, TEX9, FANCM, SSBP3, CENPF, SLC25A17, ARK2C, FGF1, TDRD9, SLC16A9, ADTRP, TNFSF13B, PIGB, LZTFL1, COLEC12, RTTN, PDK4, ADGRD1, RASGRP2, SCN3B, WNT16, AIF1, ADGRB3, FNDC1, CEP68, ARHGAP36, DNAJB6, MYH11, NCKAP1L, LCP2, RUFY3, SHANK2, COCH, QSOX1, TNFAIP8, RIT2, PPP1R17, ZNF426, LPL, RBM47, ANGPT2, NAPEPLD, ARHGAP18, IL1R1, ACLY, PEX1, MET, DNAJC6, DDX54, PLAC8, PDK1, ART3, IL1B, RERG, C7, KLF12, ETV1, CPQ, PLEKHA6, BMAL1, HDLBP, C1QTNF6, NFKB1, IL1R2, KLHL1, LILRB1, ANO3, IRF1, KLHL13, TESC, HIPK2, NDST4, GABRA5, MT-ND4L, SRGN, RPUSD4, SLC25A1, RFX3, SPICE1, PECR, GPNMB, COL9A1, COA5, KCNB1, VAV3, CSF2RA, NPY2R, PPFIBP2, PTPRG, ICA1, PHF7, DGKB, UCK2, NR3C1, ISM1, KCNJ16, SLC17A6, BNC2, IFITM3
